Paper: PMC11822987
Gene lists read by software from the paper's tables and supplementary files (Rummagene). Names were converted to human gene symbols, whatever the organism studied; row order is not kept.

Column: S2056472424008457sup001.docx-1-Mapped_Gene
Genes (24): ASTN2, CRYBA1, DCC, DENND1A, ENOX1, KSR2, L3MBTL2, LRFN5, OLFM4, PAX5, PRMT1, RAB27B, RBFOX1, RERE, RSRC1, SHISA9, SLC30A9, SORCS3, SOX5, SYNE2, TCF4, TENM2, TMEM106B, VRK2
